Paper: PMC13504838
Gene lists read by software from the paper's tables and supplementary files (Rummagene). Names were converted to human gene symbols, whatever the organism studied; row order is not kept.

Column: jitc-14-8-s005.xlsx-Sheet1-Unnamed_1
Genes (13): MT-ATP6, MT-ATP8, MT-CO1, MT-CO2, MT-CO3, MT-CYB, MT-ND1, MT-ND2, MT-ND3, MT-ND4, MT-ND4L, MT-ND5, MT-ND6
